Paper: PMC10555824
Source: Rummagene, which extracts columns of genes from supplementary tables. Genes are given as human symbols even where the study used another organism, and not in the table's order.

Column: 41559_2023_2170_MOESM4_ESM.xlsx-Sup_Tab_8-ACTA1
Caption: We generated single-cell RNA-sequencing (scRNA-seq) data (2**1**)  Supplementary Tables 1–8
Genes (153): PENK, GRN, SPINT3, REELD1, PDE6H, TAC1, MYO9A, MFHAS1, NTS, FOXC1, SHOX2, HPGDS, LMOD1, VIM, EBF1, TLR2, ITGB6, RTN4R, UNCX, PBX4, TNN, ESRRA, KCNT1, TNNC2, VWF, PLBD1, TDO2, FBLN1, ALOX5, SLC6A5, AMBP, CSAD, NKX2-2, IGFBP3, FOXG1, GATA1, PAX2, PRDM12, SOX2, RHO, FGF8, ADORA2A, AANAT, ITLN1, TNNT2, DRD2, CKM, PRLH, SLC1A2, RGS6, TACR1, FGFRL1, OTX2, TFPI2, OPRM1, TNNI1, CD44, MMP25, IRAG1, WNT3, TBR1, BICC1, LAMP5, GRK1, COL15A1, LGR6, BCL11B, NDNF, PAX7, PLK1, CFH, PMEL, LUM, NPPC, PAX6, CALCA, PRKCQ, TMEM64, RORB, G6PC1, PDYN, PNOC, KERA, SPARC, STMN4, PKD2L1, MMP2, GUCA1B, C1QL3, CHGA, PBX1, RPE65, KDR, PDGFRA, CRX, ADARB2, SIX3, TMPRSS9, ETV1, PEAR1, GAL, GBX1, CHAT, PROX1, FABP3, SLC6A4, TCAP, CLDN11, RRH, ACTG2, PAH, NRN1, GDF5, PLEK2, IL13RA2, MMP19, IGFN1, MARVELD3, TAL1, TIMP2, EPAS1, APOC3, TNR, DRD4, AKAP5, TH, ADAMTS13, NPY, L1CAM, FOXJ1, LPXN, VIP, RCVRN, SPON2, UBE2C, NHLH2, PDE6G, SNCA, NR4A2, MEIS1, YJEFN3, PHOX2B, FST, EPB41, PDE2A, TMEM204, CSF1R, GP1BA, ARR3, SHISAL2A, GNG2, CCK, SLC4A4
